Gene lists read by software from the paper's tables and supplementary files (Rummagene). Names were converted to human gene symbols, whatever the organism studied; row order is not kept.

Genes (73): AFF1, APOBEC3B, ARID5B, ARNT, ARRB1, ATF3, BATF, BATF3, CBX7, CDKN1B, CHD4, CREM, CRY1, DRAP1, EHMT2, ELF1, ELF4, EPAS1, ETV6, ETV7, FOSL2, GFI1, HIF1A, HMGB2, ID3, INTS12, IRF1, IRF2, KLF5, KLF6, KLF7, LMNB1, MAF, MIER1, MORC2, MXD4, MYB, MYC, NAB2, NBN, NCOA3, NFIA, NFIL3, NFKBIZ, NKX3-1, NOTCH1, NR4A2, ORC1, PBXIP1, PHF2, PLAG1, PML, POU2F2, PRDM1, RARG, REL, SMAD3, SOX4, SP140, STAT1, STAT2, STAT4, TBX21, TCF7, TRIM22, TRIM25, TRIP13, VDR, ZBTB18, ZNF217, ZNF589, ZNF711, ZSCAN22
Column: NIHMS1777806-supplement-Source_Data_Fig__4.xlsx-Figure_4b-Intermediate_Down

Genes (42): AHR, AHRR, BCL3, CBX7, CDKN1B, CREBBP, ERCC6, ETV7, FOSL1, FOSL2, FOXN3, FOXP1, GATAD1, HEY1, HIF1A, HNF1B, ID3, IKZF2, INTS12, IRF1, KLF7, MAF, MEF2C, MYB, MZF1, NAB2, NCOA2, NFIL3, NFKBIZ, PML, POU2F2, PRDM1, RARG, RUNX2, STAT1, STAT5A, TBX21, TRIM22, TRIM25, ZFP36, ZNF318, ZXDC
Column: NIHMS1777806-supplement-Source_Data_Fig__4.xlsx-Figure_4b-Late_Down

Genes (148): ACO1, ACTR3, AEN, ANXA2R, ARHGEF3, B3GALNT1, BHLHE40, BRMS1L, C4orf46, CASP10, CASP3, CCR7, CD200R1, CD84, CDC7, CFL2, CFLAR, CHSY1, CPEB4, CPPED1, CSTF2T, CTBS, CTSA, DCLRE1C, DDX3X, DNAJC18, DPAGT1, DRC4, DTNBP1, ELMO2, ELOVL6, EMILIN2, ETHE1, F2RL1, FAM13A, FAM89A, FEM1C, FERRY3, FIGNL1, FILIP1L, FLI1, FLOT1, FLVCR2, FRMD6, FTO, GLRX, GNAI1, GNG10, GPR19, GPRC5B, GPRIN3, GRAMD2B, GRN, HACE1, HAUS3, HIVEP1, HLA-DRB5, ICAM1, ID2, IFNGR1, IFNGR2, IPPK, IRF4, IRS1, ITGA6, ITK, KBTBD2, KICS2, LACTB, LAYN, LDHA, LONRF1, LPAR6, LTA, MAP2K4, MCM3, MCU, MEOX1, MOB3C, MSANTD4, MTM1, NAGA, NCK2, NLRP14, NPC1, NTPCR, NUP160, OSTF1, PANK1, PDCD4, PDCL, PDE4B, PITPNB, PITRM1, PLPP1, PNPLA8, PPP1R3B, PPP2R1B, PTGER2, PTPRO, PUS3, RAB11FIP4, RAPGEF6, RFC2, RMI2, RNASE6, RPL36A-HNRNPH2, RTKN2, SBNO2, SCYL3, SGK1, SH3BP5, SLAMF6, SLC71A1, SNX10, SNX11, SRBD1, STAMBPL1, STARD5, STAT3, STK17B, STX11, STX12, SYNE1, TAF1B, TCAF2, TCEANC2, TEC, TFG, THEMIS, TIFA, TINF2, TM9SF1, TMEM185B, TMEM263, TP53INP1, TWSG1, TXK, UBQLN2, UGP2, XBP1, YIPF1, ZNF101, ZNF200, ZNF614, ZNF672, ZNF682, ZNF75D
Column: NIHMS1777806-supplement-Supplementary_Table_1.xlsx-Supplementary_Table_1-Supplementary_Table_1_Gene_sets_used_for_computing_score
Caption: compute the scores for the CD4+ and CD8+ T cell subpopulations in COVID-19 patients (**Supplementary Table 1**)

Genes (283): ABCB6, ACOT4, ACOT7, ACSL5, ACTA2, ADRB2, AFG2A, AK4, ALOX5, ALPK1, ANKFY1, ANXA4, APOL3, APOO, ARAP2, ASCC3, ASPHD2, ATF3, ATP10A, ATP2B4, BLMH, BLVRA, BUB1, C17orf67, C2orf66, C4BPB, CA6, CALCOCO2, CAPG, CARD11, CAST, CBLN3, CCDC77, CCZ1, CD109, CD2AP, CD47, CD48, CDC20, CDKL1, CDKN2D, CEP15, CGAS, CHEK1, CHRNA6, CHST5, CISD3, CLSPN, CREM, CSF1, CSRNP1, CTPS1, CTSO, CXCL9, DCAF4, DCBLD1, DGLUCY, DISC1, DNA2, DNAH12, DNPEP, DPH1, DPM2, DUSP22, ECE1, EIF2S2, ELF4, ELOVL5, ENDOD1, ENTPD5, EPB41L5, EXO1, EXOC6, FANCL, FAR2, FARSB, FASLG, FBXW8, FGF2, FKBP11, FNDC3A, FYTTD1, GCNT2, GEN1, GMNN, GNGT2, GPR137B, GRAMD1C, GSDMD, GSN, GTPBP1, H2AC18, H2AC19, HDAC4, HELZ2, HES4, HM13, HPRT1, HPSE, HSD11B2, HSPA1B, HYAL2, HYCC1, IL18R1, INPP4B, IRGM, JAK2, JAK3, KCNK15, KLF6, KLRK1, KMO, KPNB1, LAMA2, LIF, LMNB1, LMO2, LMO4, LPIN1, LRATD2, LRRC3, LY86, LYSMD2, MACIR, MANEA, MCL1, MCOLN2, METTL1, MIER1, MMAA, MOV10, MPZL1, MYO5C, NAA25, NADK, NANOG, NBN, NCOA3, NDFIP2, NDUFA9, NEDD1, NEFH, NKX3-1, NLN, NLRC5, NOD1, NOTCH1, NRBP1, NUCB1, NXT2, OR52K2, OR52N4, OXCT1, P2RY14, PAICS, PALS1, PARP10, PARP15, PCK2, PDSS1, PFKM, PFKP, PIGW, PIM1, PINLYP, PLEK, PMF1, PODXL2, POLR3H, PPA1, PRDX4, PRKD2, PRMT3, PRNP, PROK2, PRR5, PRSS23, PSAT1, PSMA2, PSMA3, PSMA4, PSMA5, PSMA6, PSMB10, PSME1, PSME2, PTPN1, PUM3, PUS7, RAB11A, RAB24, RAD51AP1, RAPGEF2, RCN1, RFESD, RGS13, RHBDD1, RHEBL1, RIPK2, RMDN2, RNF144B, RNF157, RP2, RPS6KA5, S100A11, S100A6, SCARB2, SCLT1, SCO2, SELENOI, SERPINB6, SERPINB9, SH2D4A, SIDT1, SLA2, SLC15A3, SLC18B1, SLC25A28, SLC29A1, SLC39A4, SLFN13, SMCHD1, SNTB1, SP140, SP140L, SPATA13, SPTLC3, SRM, ST3GAL6, STAP2, STAT4, STIMATE, STIMATE-MUSTN1, STK3, STS, STX17, SUB1, SUPT3H, SUV39H2, SYCP2, SYNE2, TAF5L, TAP2, TAPBP, TAPBPL, TARS1, TBC1D1, TBKBP1, TIA1, TIGIT, TMEM123, TMEM229B, TMEM62, TNFSF13, TNFSF8, TREM1, TRIB2, TRIM26, TRIP13, TRIP6, TSPAN33, TTK, UBE2E2, UBXN2A, UBXN8, UCHL3, USP15, USP42, UTP4, WARS2, WASHC4, WDR12, WDR3, WDR4, WDR64, XCL1, XRN1, YARS1, ZMPSTE24, ZNF239, ZNF620, ZNF880, ZSWIM5
Column: NIHMS1777806-supplement-Supplementary_Table_1.xlsx-Supplementary_Table_1-Unnamed_1
Caption: compute the scores for the CD4+ and CD8+ T cell subpopulations in COVID-19 patients (**Supplementary Table 1**)

Genes (135): ADAM21, AHCYL2, AHNAK, APOBEC3H, ARL5B, ATP6V0A4, ATP8B4, BBS12, BPNT1, BSPRY, CAPN2, CCL3, CCNA1, CCND3, CCR1, CD180, CD300A, CDH1, CDH3, CDKN1A, CHST11, CHURC1-FNTB, CIART, CLDN12, CLDND1, CLU, COL6A3, CRYZ, CSE1L, CXCL13, CXCL8, CXCR3, CXCR6, CYRIA, CYTIP, DDAH2, DDX4, DMD, DUSP5, DUSP6, DYRK3, EDNRB, F5, FAR1, FBXO30, FBXO32, FES, FGFBP2, FOSL1, FURIN, GALNT10, GALNT3, GIMAP1, GLIPR2, GNLY, GPAT3, GPR87, GZMA, GZMK, H3-5, HAVCR1, HAVCR2, HDC, HOPX, HPGD, HSD3B7, IL10, IL23R, IL26, IL3, IL7R, INAFM1, INSIG1, KBTBD8, KIAA1671, MAP1A, MCTP2, METRNL, MKNK2, MOSPD2, MSMO1, MT1H, MZB1, NAPSA, NCOA2, NIPAL1, NKG7, NRP1, OTOF, PALLD, PALM2AKAP2, PGGHG, PHKA1, PLAUR, POFUT4, POLR3G, POU2AF1, PRG4, PROCR, RASGEF1A, RBKS, RCAN2, RIMKLA, RNF19A, RUBCNL, RUNX2, SCAMP1, SEC61A2, SEMA4A, SERPING1, SERPINI1, SLAMF1, SLC25A4, SLC26A4, SLC2A1, SLC41A2, SLC4A10, SLC7A5, SLFN12, SMOX, SPAG1, SPAG6, STON2, SYNJ2BP-COX16, SYTL3, TENT5C, TFRC, TIMD4, TPST2, TSHZ2, UBE2D1, VWA5A, WIPI1, ZBED2, ZFP36
Column: NIHMS1777806-supplement-Supplementary_Table_1.xlsx-Supplementary_Table_1-Unnamed_2
Caption: compute the scores for the CD4+ and CD8+ T cell subpopulations in COVID-19 patients (**Supplementary Table 1**)

Genes (278): ABHD5, ABRAXAS1, ACTR3, AHR, AK4, ALS2, AOAH, AP1AR, APOL4, AREG, ARID5A, ARID5B, ARL6IP5, ARL6IP6, ASB7, ATXN1, B3GALT2, BCL2, BCL2A1, BCL3, BHLHE40, BLM, BTLA, CASP3, CBR3, CCDC9, CCR4, CCR5, CCR7, CCZ1B, CD200R1, CD28, CD4, CD69, CD84, CDCA7L, CDK17, CDKN1A, CFL2, CHD7, CLIC1, CMTM8, CNN3, COPRS, COTL1, CSGALNACT1, CSTF2T, CTBS, CTLA4, CYBC1, CYLD, CYREN, CYSLTR2, CYTIP, DACT1, DDAH2, DDX3X, DENND4A, DERA, DLL1, DNTT, DPAGT1, DRC4, DTNBP1, DUSP5, EID3, ELMO2, ELOVL5, EMC2, EMILIN2, EPB41L5, ERGIC1, ETHE1, FAHD2B, FAM110A, FAM124B, FAM169A, FAM89A, FCGR3A, FEM1C, FGD6, FGFR1OP2, FLI1, FLVCR2, FOSL1, FRMD6, FURIN, GADD45B, GIMAP6, GLRX, GNG10, GPC3, GPR183, GPRIN3, GRAMD2B, GSTA4, GTF3C5, H3-5, HAVCR1, HBS1L, HECW2, HIVEP1, HLA-DRB5, HNRNPH2, HPGD, HRH2, ICOS, IDI1, IFNAR2, IFNGR2, IKZF4, IL1RAP, IRF1, IRF8, IRGM, ITK, JAK3, KBTBD2, KBTBD8, KL, KLF10, KLHL15, KLHL8, LCP2, LNPEP, LPAR6, LPXN, MAFF, MAP2K4, MAP3K8, MCM10, MCTP2, MDFIC, MEST, MICA, MORC3, MSL3, MTHFD2, MXD3, MYB, NADK, NANS, NCK2, NCR3, NEK6, NFE2L2, NFKBIZ, NOTCH1, NSD3, NTAQ1, NUCB2, NUP107, NXT2, OIP5, OXR1, PARP15, PCLAF, PDCD4, PDCL, PDK1, PECR, PEX11A, PGS1, PHACTR2, PIGV, PIK3AP1, PIP4K2A, PITPNB, PITPNC1, PLEK, PNPLA8, POLR3A, PPM1M, PPP1R18, PPP1R3B, PPP2R1B, PPP3CA, PRDM1, PTGER2, PTGER4, PUS3, RAB11A, RAB20, RAB27A, RAD51AP1, RAI2, RAMP1, RAPGEF6, RBM7, RC3H2, RCN2, RDH14, REG4, RGL1, RIPK2, RMI2, RNF144B, RNF149, RRAS, RRAS2, SCYL3, SEPHS2, SESN3, SGK1, SH3BP5, SHISA5, SKAP1, SLAMF6, SLAMF8, SLC25A33, SLC2A3, SLC35A5, SLC38A9, SLC71A1, SLC9B2, SLFN11, SMARCD3, SNX11, SOCS2, SOCS3, SRD5A3, SS18, SSBP2, ST7L, STAMBPL1, STAT3, STAT4, STK17B, STK39, STX12, SUSD4, SYCP2, SYNE1, TAGAP, TBC1D20, TCAIM, TEC, TENT5C, TFRC, THAP9, THEMIS, TIFA, TINF2, TMEM120A, TMEM187, TMEM243, TMEM263, TMEM70, TNFRSF10C, TNFSF12, TNFSF4, TNIP3, TOPORS, TP53INP1, TPM4, TPST1, TREML2, TRIM34, TSPAN13, TTC39C, TTC7B, TXK, UBASH3B, UBE2C, UBE2J1, UBE2W, UGCG, UGP2, UNG, VAV3, VPS26C, WWC2, ZBTB6, ZNF217, ZNF284, ZNF672, ZNF682, ZNF791
Column: NIHMS1777806-supplement-Supplementary_Table_1.xlsx-Supplementary_Table_1-Unnamed_3
Caption: compute the scores for the CD4+ and CD8+ T cell subpopulations in COVID-19 patients (**Supplementary Table 1**)

Genes (305): ACOT7, ADAM28, ADRB2, AEN, AIDA, AIMP2, AKAP6, ALPK1, ANKRD55, ANXA3, APOBEC3F, APOO, ART3, ASNS, ATF3, B3GALNT1, BARD1, BCAT1, BCL6, BID, BIVM-ERCC5, BNIP1, BOP1, BZW2, C1QBP, C2orf66, C3orf52, C4BPB, C9orf43, CAD, CALD1, CALM3, CAMK2D, CAMKK2, CCDC146, CCDC77, CCND2, CD109, CHRNB1, CHST5, CHURC1-FNTB, CIMAP1B, COA6, COPZ2, COXFA4L3, CSRP2, CTPS1, CYCS, DBF4B, DCTPP1, DCUN1D3, DCUN1D5, DDIT3, DDX10, DDX39B, DENND5A, DESI1, DGKH, DGLUCY, DISC1, DNPEP, DPM2, DUSP6, EBNA1BP2, EFR3A, EIF2S2, EIF4A1, EIF4EBP1, ELK4, EMP1, ENO1, EPB41L3, EPS8, FAAH2, FABP5, FAR2, FARSB, FBXW8, FCHSD2, FKBP11, FMR1, FRMD3, FYTTD1, GDPGP1, GINS1, GPATCH4, GRAMD1C, GRPEL1, GSDMB, GSDMD, GTPBP1, GTPBP2, GUCD1, GZMK, H2AC18, H2AC19, HDAC4, HEXD, HK2, HPDL, HPSE, HSP90AB1, HSPA1B, HYPK, IFIT1B, IFRD2, IL15, IL2RB, ING5, IPO4, ISOC2, ITPK1, JAK2, KIF5C, LARP1, LMO2, LRATD2, LRP8, LRRC3, LY86, LYAR, LYRM1, LYRM4, MAGOHB, MAN1A1, MAP3K5, MAT2A, MCL1, MEPCE, METTL1, MLLT1, MLLT6, MTHFD1L, MYCBP2, MYO1B, MYO5C, MZB1, NAA25, NDUFA9, NEK8, NETO2, NEURL3, NFIX, NFKBIE, NHEJ1, NKX3-1, NME1, NME1-NME2, NME2, NOL6, NOLC1, NOPCHAP1, NR3C1, NRIP1, NT5DC3, NTPCR, NUCB1, NUP42, NUS1, OGFOD3, OGFR, OR52K2, OR52N4, OXSR1, PAICS, PALB2, PALM2AKAP2, PAM16, PANX1, PDF, PEMT, PFKP, PGAM5, PHGDH, PHPT1, PINX1, PLD6, PNO1, POLR1A, POLR3H, PPA1, PPFIBP1, PPP1R14B, PRG4, PRKAR2B, PRKX, PRMT3, PSAT1, PSMA2, PSMA3, PSMA4, PSMA5, PSMA6, PTMS, PTPRK, PUM3, PUS7, PWWP2B, PYCR1, PYCR3, QKI, RAB24, RAB31, RARA, RASGEF1B, RBFA, RCCD1, RCL1, RCN1, RHBDD1, RIMKLB, RIOX2, RMDN2, RNASE6, RNF144A, RNF157, RNF213, RPF2, RPS6KA5, RTKN2, SACS, SAMD4A, SCARB2, SDK1, SELENOI, SERHL2, SERPINB6, SFXN4, SIDT1, SLA2, SLC16A1, SLC1A5, SLC25A28, SLC37A1, SLC38A5, SLC39A14, SLC3A2, SLC7A1, SLC7A11, SMAD1, SMCHD1, SMKR1, SNRPF, SNTB1, SORD, SOS1, SOX8, SPATA13, SPTLC2, SRM, ST3GAL5, ST3GAL6, STAP2, SUMO3, SUPT3H, SYNCRIP, SYNE2, TARS1, TCAF2, TIGIT, TIMM44, TIPIN, TK1, TMA16, TMSB10, TNF, TNFRSF11A, TNK2, TOP1, TRAF2, TRAF3, TRIB3, TRIM26, TRIM56, TSPAN33, TTC39B, TTK, TUBA1C, TWNK, TXN, TYMS, UBE2E2, UBE2F, UBXN8, UCHL3, URB2, USP6NL, UTRN, WARS1, WDR12, WDR4, WDR43, WDR64, WDR74, WEE1, WIPF1, XRN1, YARS1, ZFYVE26, ZMYND19, ZNF239, ZNF257, ZNF273, ZNF850, ZNG1E
Column: NIHMS1777806-supplement-Supplementary_Table_1.xlsx-Supplementary_Table_1-Unnamed_4
Caption: compute the scores for the CD4+ and CD8+ T cell subpopulations in COVID-19 patients (**Supplementary Table 1**)

Genes (86): AMPD2, APOBEC3H, BNIP3, CAPG, CARD19, CD7, CD70, CDC7, CENPI, CEP55, CHEK1, CHST11, CLDN12, CLPP, CXCL13, CXCL8, CYRIA, DDIT4, DHRS3, DTL, DUSP1, DUSP2, EFCAB7, EMP3, ENDOU, EOLA2, FADS1, FTL, GALM, GALNT2, GALR2, GLIPR2, GNGT2, GNPTAB, GPR35, GRAMD1B, GRPEL2, HEATR5A, HMGN5, HOPX, HS1BP3, HSD3B7, HVCN1, IDH1, IDS, IGF1, IL10, IL23A, IL23R, INSIG1, IPPK, KIAA0513, KIAA1671, LGALS1, MLLT11, MRPL2, MYO1G, NDUFC2-KCTD14, NINJ1, NKG7, NQO1, OTOF, PDXP, PFKFB3, PLAUR, PLEKHF1, PLP2, PPARG, S100A10, S100A11, SERPINB9, SERPING1, SGTB, SH2D4A, SKP2, SLC27A2, SLC35C1, SLCO4A1, SMG5, SPAG6, STIMATE-MUSTN1, STRIP2, SYTL3, U2AF1L4, VCAM1, XCL2
Column: NIHMS1777806-supplement-Supplementary_Table_1.xlsx-Supplementary_Table_1-Unnamed_5
Caption: compute the scores for the CD4+ and CD8+ T cell subpopulations in COVID-19 patients (**Supplementary Table 1**)

Genes (113): ACSS1, ADORA2A, AKTIP, AMPD2, ARG2, ATXN7, AXL, B3GALT2, BBC3, BCL11B, BIRC3, BNIP3, C16orf54, CA2, CASP6, CBL, CBX4, CD3D, CDC6, CERK, CHMP7, CIMAP3, CKAP4, CLPP, CNN2, CTC1, DAGLB, DDIT3, DDIT4, DEXI, DNPH1, DUSP1, DUSP2, DUSP7, EHD1, EMP3, EPHA1, FRAT2, GARRE1, IFFO2, IL27RA, IRF2BP2, IRS2, ITGA5, KDM5B, KLF13, KLHL21, LAT, LDLRAP1, LRTM3, MAP7D1, MARCKSL1, MAZ, MIDEAS, MRPS34, MRPS6, MSL1, MYOM2, NCR3LG1, NET1, NHERF1, NINJ1, NKD1, PDE5A, PGM2L1, PLEKHA2, PLP2, PPP1CA, PPP1R14B, PRMT2IP, PTGR3, QSER1, RAB33A, RABEPK, RASSF3, RGCC, RGL4, RGS10, RGS19, SBK1, SDCBP2, SEMA4C, SH3BGRL3, SIAH3, SIPA1, SKI, SLC5A3, SLCO4A1, SPOCK2, SS18L1, TCEAL9, TCF20, TET3, TIPE1, TMBIM1, TMEM160, TNFRSF1A, TNRC6C, TSEN54, TTC9, TUBA4A, UBL4A, UBTF, VSIR, WNT10A, YPEL2, ZBTB4, ZFP69, ZNF20, ZNF276, ZNF609, ZNF821, ZNF841
Column: NIHMS1777806-supplement-Supplementary_Table_1.xlsx-Supplementary_Table_1-Unnamed_6
Caption: compute the scores for the CD4+ and CD8+ T cell subpopulations in COVID-19 patients (**Supplementary Table 1**)

Genes (393): ABCG1, ABHD4, ACSS2, ADAM22, ADAMTSL5, ADORA2B, AGAP2, AGBL2, AGO4, AHNAK, ALDH3A2, ALDOC, ANKH, ANKMY2, ANKRD13D, ANKRD39, ANKZF1, ANTXR2, AOAH, APBB1IP, APOBEC3B, ARHGAP12, ARHGAP21, ARHGDIB, ARHGEF11, ARHGEF6, ARHGEF7, ARL3, ARL6IP5, ARNT, ARRB1, ARRDC3, ATG14, ATG9B, ATP2A3, ATP6V0E2, ATP9B, ATXN7L1, AXIN2, BAD, BCAS4, BCL2L1, BCR, BEX3, BMF, C12orf75, C1orf115, C5orf34, CALHM2, CAPN1, CAPN12, CARHSP1, CCDC112, CCDC134, CCDC191, CCND1, CCNG2, CD4, CD58, CD84, CDC14B, CENPK, CEP170, CEP19, CEP250, CEP97, CFAP44, CHKA, CHRM3, CILK1, CLMB, CNPY4, CORO1B, COTL1, CPT1B, CR2, CRTAM, CRY1, CTDSP2, CTNNA1, CTNNAL1, CTSD, CTSF, CXCL8, CYB5R5, CYREN, DBNDD2, DEPDC7, DGKZ, DHRS1, DHRS13, DHRS4L2, DHX57, DIP2A, DMXL2, DNAJB2, DNAJC1, DNASE1L1, DNTT, DOCK11, DOK2, DOK6, DPEP2, DPYSL2, DRC2, DZIP3, ECRG4, EHMT2, EIF2AK3, EPAS1, EPB41, EPHB6, ERGIC1, ERRFI1, ERVFRD-1, ESPL1, EVI2A, EVI2B, FAHD2B, FAM177B, FBXL16, FBXO34, FCGRT, FEM1A, FGFBP2, FHL2, FLII, FLNA, FLNB, FLOT2, FMNL1, FRMD6, FRY, FXYD7, FYN, GABARAP, GABBR1, GAL3ST4, GCNT4, GFI1, GLIPR1, GLMP, GNB5, GNG4, GNPTAB, GPATCH11, GPR160, GPR174, GPR18, GRAMD1A, GRK3, GSDME, H1-3, H1-4, H2AJ, HABP4, HAL, HCST, HEATR5A, HEMGN, HIP1R, HLA-DMA, HLA-DMB, HMGB2, HOPX, HPCAL4, HSBP1L1, HSPB1, ICOSLG, IDH1, IER3, IFNAR2, IGF2R, IGSF22, IKBKE, IMPDH1, INSR, IRAG2, IRGQ, ITGB2, ITGB7, ITM2A, ITM2C, JAML, KCNMB4, KIAA1671, KLHL24, KLHL3, KRT2, KRT72, KRT73, KYAT1, LAPTM5, LIG1, LIMK2, LITAF, LMLN, LPCAT2, LPXN, LRRC2, LRRC8A, LRRN3, LRTOMT, LSP1, MAGEH1, MAP2K1, MAP2K6, MAP4K2, MAP6D1, MARF1, MAST4, MBNL2, MCCC1, MCTP1, MDFIC, MED15, MEGF6, MEI1, MGAT5, MID2, MKI67, MOAP1, MORC2, MPP7, MPZL3, MXD4, MYADM, MYO18A, MYO1C, MYO1F, N4BP2, NAP1L2, NBEAL1, NCKAP1, NDRG1, NDRG2, NELL2, NFIA, NIN, NISCH, NLRP3, NRCAM, NUCB2, NUP210, ORC1, OSBPL2, OSBPL3, P2RY10, P2RY8, PACSIN2, PAG1, PAM, PBXIP1, PCYOX1, PDE7A, PDGFB, PEAK1, PECR, PEX11A, PFKL, PGBD2, PHC1, PHF2, PIK3CD, PIK3CG, PINK1, PIP4K2B, PKIA, PKIG, PLAG1, PLEKHA1, PLXDC1, PLXNC1, PORCN, POU2AF1, POU6F1, PPM1M, PPP1R15A, PPP2R5A, PPP3CA, PRCP, PRKCB, PSTPIP1, PTPN22, PTPN7, RAB40B, RAI2, RASA1, REL, RFLNB, RGPD2, RGS16, RHBDD2, RLN1, RNF125, RNF166, RNF168, RNF44, RNPEPL1, RPS6KA2, RRAS, RTL8C, RWDD2A, S100A4, SANBR, SCLY, SEC14L2, SEC61A2, SELENON, SIGIRR, SLC16A10, SLC25A42, SLC25A53, SLC35E3, SLC35G2, SLC39A8, SMAD3, SMIM14, SNTB2, SNX14, SNX9, SOX4, SPATA6L, SPTBN1, SSBP2, ST3GAL1, ST8SIA4, STARD4, STK39, SWAP70, SYNGR1, SYTL1, TBC1D10C, TBC1D8, TBL1X, TCEA3, TECPR1, TENM1, TET1, TEX2, TGFBR1, THRA, TIPE2, TJP2, TMC8, TMEM107, TMEM14A, TMEM154, TMEM256, TMEM45B, TMEM71, TMEM9, TMOD1, TNFRSF1B, TOP2B, TPRG1, TRAF3IP3, TRAF5, TRIM52, TSC22D1, UBL3, UCP2, UNC13D, VAMP1, VDR, VGLL4, VIPR1, VSIG4, WDHD1, WDR37, WDR54, WNT7A, ZBTB38, ZDBF2, ZDHHC7, ZNF182, ZNF215, ZNF217, ZNF229, ZNF440, ZNF443, ZNF470, ZNF483, ZNF540, ZNF563, ZNF589, ZNF607, ZNF711, ZNF763, ZNF8, ZNF823, ZNF827, ZSCAN22
Column: NIHMS1777806-supplement-Supplementary_Table_1.xlsx-Supplementary_Table_1-Unnamed_7
Caption: compute the scores for the CD4+ and CD8+ T cell subpopulations in COVID-19 patients (**Supplementary Table 1**)

Genes (222): AACS, ABCC1, ACTG2, ADAMTS3, ADARB1, AHI1, AHR, AHRR, AHSP, AMOTL1, ANKRD35, AOPEP, APOL4, AQP9, ASXL2, ATM, ATP12A, ATP1B1, ATP8B1, B3GALNT1, B3GNT5, BAIAP2L1, BCL2, C1orf162, C2orf68, CABLES1, CASTOR1, CAV1, CCDC136, CCDC88C, CCL22, CCNI, CCNI2, CCR6, CCR8, CD160, CD1C, CD276, CD80, CD83, CDK14, CH25H, CHRNA6, CIBAR1, CLEC11A, CNN3, COCH, COLQ, CPA5, CREBBP, CSF2, CTSH, CYP1A1, CYP1B1, DENND11, DEPP1, DIRAS3, DNAJC5B, DOK5, DPYD, DUSP10, EBI3, ENPEP, EPHX2, ERCC6, ETS2, EXOC3, FAM110A, FAM13B, FAM193B, FAM81A, FBP1, FBXO15, FHOD1, FLT3LG, FNBP1, FOXN3, FOXP1, GADD45G, GATAD1, GBP4, GJB2, GOLGA8S, GORASP1, GUCY1A1, GUCY1B1, HES6, HEY1, HHAT, HLA-DQA1, HNF1B, HNRNPA0, HOMER2, HS3ST1, HTR2B, ID2, IKZF2, IL13, IL1A, IL33R, IL4, IL6R, IRF1, KIFC2, KLHL13, KLHL42, KRT7, LIMA1, LMCD1, LRRC32, MAD1L1, MANSC1, MAP7, ME3, MEF2C, MEOX1, MEST, METRN, MS4A6A, MYO1E, MYO3B, MZF1, NBPF3, NBPF9, NCALD, NEBL, NEK6, NFKBIZ, NINJ2, NOP53, NPTX1, NTRK2, OXCT2, PABPC1, PAQR8, PCED1A, PCSK5, PDE3B, PDE7B, PHLDA2, PHLPP1, PIP5K1B, PKD1L3, PLCL1, PLEKHG1, PMCH, PPFIBP1, PSTPIP2, PTGER2, PTGIR, PTP4A3, PTPN20, PTPRK, PTPRN2, RASA3, RASSF4, RCAN1, RETREG2, RGPD1, RHOU, RIMKLB, RIPK2, RLBP1, RPL13A, S1PR3, SAMSN1, SESN1, SHISA9, SLC16A14, SLC1A4, SLC35E2B, SLC40A1, SLC9A7, SLCO3A1, SMAD7, SMKR1, SNRK, SOCS2, SOS1, SPECC1, SPINT2, SPP1, SPRY1, STAT5A, TAC1, TBC1D30, TEF, TESK2, TESMIN, TIPE3, TLE4, TLR5, TMEM200A, TMEM63A, TNC, TNFRSF4, TNFSF12, TNFSF15, TNFSF4, TNRC6B, TOX, TP53INP2, TPST1, TRAPPC6A, TSC2, TSPYL2, UBD, UGCG, VEGFB, WHAMM, WWC1, XCL1, XCL2, ZC3H6, ZCCHC18, ZFP14, ZNF318, ZNF395, ZNF549, ZNF746, ZNF844, ZXDC
Column: NIHMS1777806-supplement-Supplementary_Table_1.xlsx-Supplementary_Table_1-Unnamed_8
Caption: compute the scores for the CD4+ and CD8+ T cell subpopulations in COVID-19 patients (**Supplementary Table 1**)

Genes (223): A1BG, ABHD4, ACSL1, ADCY3, ADCY7, AGPAT2, AMIGO1, AMPD2, ANKRD39, ANP32A, ANTKMT, ARHGAP30, ARHGAP45, ARHGAP9, ARHGEF2, ATOSB, ATP5IF1, ATP8A2, AVPI1, B4GALT1, BCAT1, BCL11B, BCL9L, BMAL2, BPGM, C12orf57, CA2, CALM3, CAMKK1, CAPG, CCDC134, CCHCR1, CCNI2, CD248, CD7, CD79B, CDC25B, CDC34, CDC6, CDKN1B, CEP19, CHEK1, CHI3L2, CHMP7, CLPP, CLSPN, CPT1B, CRIP1, CTDSP1, CTDSP2, CTNNA1, CXCR3, CXorf65, CYRIA, DAGLB, DBP, DDIT3, DNASE2, DNPH1, DPEP3, DUSP2, EEIG1, EFCAB7, EHD1, ELL3, FAM13A, FAM217B, FAM78A, FMC1-LUC7L2, FMNL1, FOXN3, GCNA, GLMP, GNL1, GPR146, GPR35, GPRASP3, GRPEL2, GSE1, HDAC5, HDC, HMMR, HNF1A, IER5, IFFO2, IGIP, IL27RA, ING5, INKA1, IPPK, ITPKB, KCNJ12, KCNJ13, KCTD12, KDM8, KIAA1671, KLF11, KLF13, KLHL18, LASP1, LBH, LEKR1, LPAR2, LPAR5, LRRC8A, LRRC8D, LY86, LYPD3, MANBA, MAP2K3, MAP3K2, MFNG, MGAT1, MID1IP1, MKNK2, MRPL2, MRPS6, MRTFA, MYCBP2, N4BP3, NBPF1, NCR3LG1, NDUFC2-KCTD14, NHEJ1, NLRC3, NR3C1, NUDT16L1, OGA, ORAI2, OVGP1, P2RY8, PASK, PC, PDK2, PDXP, PFKFB3, PGGHG, PGLYRP2, PHF21A, PHF23, PIK3R5, PIP5K1B, PIWIL4, PLAG1, PLEC, PLEKHA2, PLEKHO1, POLR3G, POU2AF1, PPM1N, PPP1R14B, PRRC2B, PTDSS2, RAB36, RASSF3, RBM38, RETREG2, RGS19, RHEBL1, RHOF, RILPL2, RNASE6, RNF166, RSPH3, RTL10, RTN4R, S1PR4, SACK1F, SBK1, SCNM1, SERHL2, SERTAD2, SESN2, SGTB, SH2D4A, SH3TC1, SIK2, SIPA1, SLC22A15, SLC26A4, SLC7A1, SLCO3A1, SMG5, SMURF2, SOX12, SPRY1, ST6GALNAC6, STARD10, STX6, SUMO3, TAGLN2, TBXA2R, TCF7, TIPE1, TMEM223, TMSB10, TNFRSF1A, TOP2A, TPPP, TRIM24, TRIM35, TRIP10, TRO, TRPM2, TSC2, TSHZ1, TSPAN14, TYMS, UBL4A, UBTF, UNC119B, WASF2, XXYLT1, YPEL2, ZBTB18, ZBTB3, ZBTB40, ZC3H12A, ZDBF2, ZNF660, ZNF664, ZNF786, ZNF792
Column: NIHMS1777806-supplement-Supplementary_Table_1.xlsx-Supplementary_Table_1-Unnamed_9
Caption: compute the scores for the CD4+ and CD8+ T cell subpopulations in COVID-19 patients (**Supplementary Table 1**)

Genes (445): ABCD2, ABCD4, ABHD14A, ABHD6, ABTB1, ACO1, ACOT8, ACP2, ACTN1, ADA, ADGRG5, ADGRG6, ADORA2B, AGPAT1, AHCYL2, AK5, AKAP8L, AKR7A2, ALAD, ALDH6A1, ALDH7A1, ALDOC, AMPD3, ANKMY2, ANKZF1, ANO10, ANXA6, AOAH, APAF1, APBB1, APPL2, ARHGAP12, ARHGAP21, ARHGEF18, ARID4A, ARL2BP, ASB13, ASB2, ASF1B, ASL, ATG4D, ATL1, ATP23, ATP6V0E2, ATXN7L1, AXDND1, B3GALT4, BBS2, BCAS4, BCL3, BIN1, BIVM, BNIP3, BNIP3L, C10orf88, C12orf75, C1orf56, C5orf34, C8orf58, CABIN1, CACHD1, CALCOCO1, CAMK1D, CARNS1, CASTOR1, CAT, CCDC121, CCDC57, CCDC69, CCND1, CCPG1, CD101, CD14, CD58, CD9, CDC14B, CDC7, CDK19, CDK5, CDKN2C, CELF6, CEMIP2, CENPK, CEP162, CEP70, CHURC1-FNTB, CIDEB, CNPY4, COG1, CORO1B, CR2, CREBL2, CRIP2, CTPS2, CTSD, CTSF, CYFIP1, CYREN, CYTH4, DALRD3, DCLRE1A, DDB2, DENND10, DENND1C, DHRS1, DHRS13, DHRS7, DORIP1, DPEP2, DRC9, DSC1, DUSP10, ECI2, EDEM2, EHHADH, EIF2AK4, ENTHD1, EPHA1, EPHX2, ERBB3, ERCC6, ERGIC1, ERP27, ESPL1, EXD2, FAM185A, FAM50B, FBP1, FCER1G, FCGRT, FCMR, FCRL6, FERMT3, FGD3, FLNA, FLNB, FLOT2, FNIP1, FOCAD, FRMD6, FXYD7, FZD3, GAL3ST4, GDF9, GFI1, GLB1, GLIPR1, GNAI1, GNB5, GPR160, GRK6, GSTM2, H2BC21, HABP4, HAGHL, HDAC11, HEMGN, HERC3, HIPK3, HKDC1, HLA-DPB1, HLA-DRB5, HLTF, HMGB2, HOPX, HPGD, HSBP1L1, HSD17B11, IDE, IER3, IFT172, IFT80, IFT88, IGFLR1, IKBKE, IL10RB, IL1B, IL21, IL23R, IL4R, ILK, ING4, INPP5B, IRAG2, ITGAL, ITGB2, ITGB7, ITSN1, JAKMIP1, JAM3, JAML, KBTBD3, KIF27, KIFBP, KL, KLHL13, KLHL24, KLRC4, KLRC4-KLRK1, KRT2, KRT72, LAPTM5, LAYN, LCK, LDOC1, LEFTY2, LIMK1, LITAF, LLGL2, LMBR1, LPCAT4, LPXN, LRRC23, LSP1, LXN, LY6G5C, LYN, LYRM9, MAD1L1, MAGEF1, MAP2K1, MAP2K6, MAP3K6, MAP4K1, MAP4K2, MAP7, MAST4, MBNL2, MGAT5, MIDEAS, MIMS2, MMP28, MPP7, MPPE1, MSANTD3, MXI1, MXRA7, MXRA8, MYO1G, N4BP2, NAALADL1, NADSYN1, NAP1L3, NCKAP1, NDRG3, NECAB3, NELL2, NFIA, NLRP1, NME3, NMT2, NR4A2, NSG1, NUCB2, OCM, ORAI3, OSBPL1A, OSCP1, P4HA1, P4HTM, PACSIN2, PAOX, PCYOX1, PDE4DIP, PDE7A, PDE9A, PECAM1, PECR, PHF10, PIGS, PIGX, PIK3IP1, PIP4P2, PJA2, PLBD1, PLCD1, PLEKHB1, PLPP6, PLXDC1, PNPLA8, POFUT3, PRCP, PRKACB, PRKCA, PRKCI, PRXL2B, PTPN12, PTPN9, PXYLP1, PYGB, RAD54B, RASGRP2, RASSF7, RBL1, RBL2, RFLNB, RGS2, RND1, RNF130, ROBO1, RPS6KA1, RRM2B, RTL8C, RWDD2A, S1PR1, SACM1L, SCPEP1, SCRN1, SEC14L2, SEC61A2, SELPLG, SERPINF1, SESN1, SFRP5, SFXN3, SH2D1A, SH3BGRL2, SIGIRR, SLC16A10, SLC16A14, SLC25A13, SLC25A43, SLC26A11, SLC2A13, SLC35D2, SLC39A13, SLC39A8, SLC46A3, SMIM14, SMOX, SMPD1, SMYD2, SMYD4, SNED1, SNX30, SORBS3, SORL1, SPAG5, SPATA6, SPATA7, SPATC1L, SPIC, SPICE1, SPINK2, SPINT1, SPTBN1, SSBP2, STK10, STK17B, STK38, STRIP2, STXBP1, SUMF1, SYNGR1, SYTL1, SYTL2, TADA3, TARS3, TBC1D10A, TBC1D10C, TC2N, TCEA3, TCP11L2, TDRKH, TECPR1, THAP8, THEM4, THEMIS2, THRA, TIAM1, TIFA, TM7SF2, TM7SF3, TMC8, TMCC2, TMEM107, TMEM14C, TMEM154, TMEM169, TMEM25, TMEM53, TMEM63A, TMEM67, TMEM71, TMIGD2, TMLHE, TMOD1, TMX4, TOP2B, TOX, TOX2, TP53INP1, TP53INP2, TPM1, TPP1, TPST1, TPST2, TRAF3IP2, TRIM39, TSEN54, TSLIG3C, TSPAN4, TTLL1, UBASH3A, UBN2, UCP2, ULK4, UNC119, UNC13D, VAT1, VIPR1, VMA22, VNN2, VPS16, VSIG1, WDFY2, WDR54, XYLT1, YPEL4, ZBED11, ZBTB25, ZBTB38, ZCCHC18, ZFP37, ZFTRAF1, ZFYVE21, ZNF17, ZNF223, ZNF225, ZNF248, ZNF254, ZNF30, ZNF318, ZNF441, ZNF442, ZNF449, ZNF627, ZNF630, ZNF665, ZNF709, ZNF711, ZNF821, ZNF93, ZSCAN16, ZSCAN18
Column: NIHMS1777806-supplement-Supplementary_Table_1.xlsx-Supplementary_Table_1-Unnamed_10
Caption: compute the scores for the CD4+ and CD8+ T cell subpopulations in COVID-19 patients (**Supplementary Table 1**)

Genes (132): AFF3, AHR, AP1AR, APOL3, ARHGEF3, ASRGL1, ATM, ATP8B1, BAMBI, BRIP1, CAV1, CCL1, CCNE2, CCR4, CD68, CDCP1, COTL1, CPPED1, CTSH, CYLD, DCLRE1C, DEPP1, DERL3, DGKH, DOCK3, DOK5, DTNBP1, EFR3A, EID3, ERAP2, ETHE1, ETS2, FAM156B, FAM89A, FLVCR2, FRMD4B, GABRA4, GADD45G, GBP2, GBP4, GBP5, GJB2, GPC3, GPRIN3, GSTA4, GUCY1B1, GZMK, HLA-B, HOMER2, HPSE, IDH2, IFT38, IFT57, IKZF4, IL17D, IPCEF1, IRF1, IRF2, IRGM, ITGA6, JAK2, KDR, KDSR, KIFC2, KIT, KNL1, KRT79, LPCAT2, LPIN2, MAP2K4, MFSD11, MS4A6A, MXD3, MYB, MYH10, MYO5C, NEK6, NME4, NMU, NNAT, NTNG1, PALM2AKAP2, PDE4B, PLCL1, PLXNA3, PMP22, PSEN2, PSTPIP2, PTPRK, RAI14, RALB, RAPGEF6, RASA1, RCAN1, REG4, RGS1, RGS4, RIPK2, RNF103-CHMP3, RPL36A-HNRNPH2, RPS6KA5, RTKN2, SBNO2, SCYL3, SERPINE2, SNTB1, SNX9, SOCS2, SOS1, SPATA13, SRD5A3, STAT1, STING1, STRBP, SYNE2, TAP2, TMEM140, TNFRSF10A, TTC3, TTC39C, UBE2F, UCP3, UGCG, UGP2, VSIG4, WEE1, XBP1, XRN1, ZNF135, ZNF19, ZNF594, ZNF672
Column: NIHMS1777806-supplement-Supplementary_Table_1.xlsx-Supplementary_Table_1-Unnamed_11
Caption: compute the scores for the CD4+ and CD8+ T cell subpopulations in COVID-19 patients (**Supplementary Table 1**)

Genes (96): ABCE1, ADAR, BST2, CACTIN, CDC37, CNOT7, DCST1, EGR1, FADD, GBP2, HFE, HLA-E, HLA-F, HLA-G, HSP90AB1, IFI27, IFI35, IFI6, IFIT1, IFIT2, IFIT3, IFITM1, IFITM2, IFITM3, IFNA1, IFNA10, IFNA13, IFNA14, IFNA16, IFNA17, IFNA2, IFNA21, IFNA4, IFNA5, IFNA6, IFNA7, IFNA8, IFNAR1, IFNAR2, IFNB1, IKBKE, IP6K2, IRAK1, IRF1, IRF2, IRF3, IRF4, IRF5, IRF6, IRF7, IRF8, IRF9, ISG15, ISG20, JAK1, LSM14A, MAVS, METTL3, MMP12, MUL1, MX1, MX2, MYD88, NLRC5, OAS1, OAS2, OAS3, OASL, PSMB8, PTPN1, PTPN11, PTPN2, PTPN6, RNASEL, RSAD2, SAMHD1, SCRIB, SETD2, SHFL, SHMT2, SP100, STAT1, STAT2, TBK1, TREX1, TRIM56, TRIM6, TTLL12, TYK2, UBE2K, USP18, WNT5A, XAF1, YTHDF2, YTHDF3, ZBP1
Column: NIHMS1777806-supplement-Supplementary_Table_1.xlsx-Supplementary_Table_1-Unnamed_13
Caption: compute the scores for the CD4+ and CD8+ T cell subpopulations in COVID-19 patients (**Supplementary Table 1**)

Genes (16): CCL8, CEACAM1, CXCL10, EIF2AK2, GBP1, HERC5, IFI27, IFI44, IFI44L, IFI6, IFIT1, IRF7, ISG15, MX1, RSAD2, XAF1
Column: NIHMS1777806-supplement-Supplementary_Table_1.xlsx-Supplementary_Table_1-Unnamed_15
Caption: compute the scores for the CD4+ and CD8+ T cell subpopulations in COVID-19 patients (**Supplementary Table 1**)

Genes (18): BST2, CASP1, EIF2AK2, HERC5, IFI16, IFIH1, LAMP3, MX1, NT5C3B, PHF11, SERPING1, SOCS1, SP100, STAT1, TAP1, TRIM38, UBE2L6, UNC93B1
Column: NIHMS1777806-supplement-Supplementary_Table_1.xlsx-Supplementary_Table_1-Unnamed_16
Caption: compute the scores for the CD4+ and CD8+ T cell subpopulations in COVID-19 patients (**Supplementary Table 1**)

Genes (7): B2M, HAVCR2, IFNG, IL10, LAG3, PDCD1, TIGIT
Column: NIHMS1777806-supplement-Supplementary_Table_1.xlsx-Supplementary_Table_2-Supplementary_Table_2_qPCR_probe_information
Caption: compute the scores for the CD4+ and CD8+ T cell subpopulations in COVID-19 patients (**Supplementary Table 1**)

Genes (10): BTLA, CD160, CD4, CD44, CD69, CD8A, IFNG, IL10, IL7R, TIGIT
Column: NIHMS1777806-supplement-Supplementary_Table_1.xlsx-Supplementary_Table_3-Supplementary_Table_3_Antibody_information
Caption: compute the scores for the CD4+ and CD8+ T cell subpopulations in COVID-19 patients (**Supplementary Table 1**)

Genes (18): ARID5A, ARID5B, BATF, BATF3, BCL3, ETS2, HOPX, ID3, IRF1, IRF2, IRF4, IRF9, KLF5, PRDM1, SP140, STAT1, STAT3, TCF7
Column: NIHMS1777806-supplement-Source_Data_Fig__3.xlsx-Figure_3c-Relative_to_Scrambled_control

Genes (12): BATF, BATF3, ETS2, IRF1, IRF2, IRF4, IRF9, KLF5, PRDM1, STAT1, STAT3, TCF7
Column: NIHMS1777806-supplement-Source_Data_Fig__3.xlsx-Figure_3h-Unnamed_0

Paper: PMC8989655 (part 3 of 3)
